Source: Rummagene, which extracts columns of genes from supplementary tables. Genes are given as human symbols even where the study used another organism, and not in the table's order.

Genes (1508): BDNF, PSAP, SOCS2, TUBA1A, RTN4, THRB, TSPAN8, MPHOSPH9, SHOX2, UBE2E3, VGLL1, HEXIM2, NEDD1, AKAP1, NOX1, RABL2A, RPS12, PDLIM7, HSP90AB1, AZIN1, OTOL1, KCNN3, TLE4, RAPGEF2, GPRIN3, ACD, ARHGDIG, YARS2, AKT1, SRF, HGF, NCAM2, WNT7A, SPHK2, DCP2, HTT, FLRT2, MRPL4, DDHD2, RAB3C, MTF2, ZEB2, TMEM39A, DISP2, PPP1R10, RAB11FIP3, ZIK1, TOX, DOCK1, ASIC1, UBE2V2, MBD1, ACACA, NCAN, TBPL1, ELOVL6, KIF3C, SH2B2, TRIB1, GDNF, IDO1, CARTPT, VMA12, ANKRD10, NPAS3, TMEM186, CRKL, GDPD1, SCN5A, LRP1B, NNMT, LRIG2, OSGEP, SCOC, RBM7, ADGRB1, SDC2, SP3, PTGR3, MYT1L, RABGAP1L, AUTS2, PRDM5, LIPI, PPIA, TBC1D22A, ING1, EDEM2, NTM, SUB1, HAX1, TGFB3, NME1, HIVEP2, STOX2, ATM, CNP, CLPP, ZNF446, KLHL20, LIMD2, TCL1A, EIF3A, PAIP2, GNPDA2, PROK2, HECTD4, MTF1, MBD3, ZNF287, ITGB3, PRPF38B, YEATS4, ATP2B2, NPSR1, LANCL2, ZDHHC14, EXOC3, FGF12, MRM3, RPS24, API5, MAP3K7CL, THRA, CA8, OTX1, TAF6, ME2, HTATIP2, SH3RF3, TM6SF1, RFX7, SASH1, DOK5, SLC25A1, GPATCH2L, DPYSL4, KLHL29, ZIC2, MYL2, AKAP9, RBMS3, PPP4C, HSBP1, ATAD1, RPS7, DLGAP1, SGCZ, PREX1, ARID5A, EPB41, SRSF2, EMX1, SCAI, CCDC3, EOMES, CLVS1, ESYT2, SOBP, ATP5PF, NOVA1, BICD1, SNIP1, KARS1, ADARB2, SH3RF1, TCOF1, HS3ST3B1, TSHZ2, ROBO1, IBTK, ERBB3, CCNA1, ROBO2, NEDD4L, H2AZ1, ZRANB1, FOXG1, BOP1, CFL1, IARS1, SUMO1, HEXIM1, TUBB3, POLR3D, PHF2, MAML3, GRID2, AFF3, GTF3C6, SLC9A1, SHC1, BTBD3, SMARCE1, ZBTB48, EGLN3, INSR, ID1, BTF3L4, GRB2, SMCHD1, PABPC1, CASZ1, TBC1D5, MYSM1, GABBR1, EPM2A, CEMIP2, ASCL1, SAR1A, CD180, RPA1, CDKN2AIP, GLS, RPL27A, ATP5F1A, SPAST, ZFAND5, PTPRG, ERBB2, ADAMTS18, RPS13, TCF7L2, PTPRJ, DDX5, ABI3BP, ZNF507, MCM3AP, PTGES3, SEC16B, CHORDC1, KITLG, PTPRM, ATF7, LMX1A, RNPC3, TENM2, RBL1, ZNF536, DCT, ANKIB1, ADGRL2, RPL32, FGF21, CDH12, DEPTOR, NFU1, RBM38, SLC19A1, ACADSB, KIF11, TRPC7, NRBP1, ZNF382, ZNF207, KIT, NEO1, WASL, SNRPG, TBC1D13, TRIR, HARBI1, SETDB1, AXIN1, TEX14, ABCC5, DERL1, AQR, SEL1L3, VSTM2L, MCOLN1, NAP1L5, MYBL2, NR2C1, TRIM33, NDUFAF3, SLC35A1, IDH1, TLR4, NRP1, RNF7, ADRA1A, UCHL1, B3GALT2, CXCL13, AP3B1, NEURL1, PPP2R2B, SPECC1, IST1, B3GALT5, HNRNPA1L2, MFAP3, HOXC6, PTPN1, DPYSL5, HEMK2, YY1AP1, SAMD4A, DGKH, DOLK, KAT8, CDKN2A, SNAPC3, TMEFF1, RBX1, INTS6, TGFBR1, DGUOK, CNOT2, OSBPL11, VGF, CLPTM1L, YWHAQ, OXLD1, WSB1, DRD2, CHRAC1, NNAT, ETS2, P3H2, FABP5, CUL1, BARHL2, CLNK, VPS36, HSF1, CHUK, C1D, YPEL2, ELFN1, PROX1, PKIA, SCLT1, NFIA, TTC32, CLASRP, CHRM3, EPO, MARCKSL1, FANCF, NKX2-5, MREG, EPHA3, CKB, TSC22D2, ZCCHC14, C2orf69, FAM43A, TASP1, BUB3, PLK2, RCBTB1, ERN1, NELL1, LBH, RNF103, MYL6, CRHR1, VEGFA, RB1CC1, DNAJB6, ATF7IP, TSPYL4, SLC7A6OS, DTNBP1, MAK16, TMTC2, SKAP2, SSTR2, SMARCD3, NCK1, ZNF546, PAX7, CCDC62, ABTB3, WDR5, TAFA2, SQSTM1, NCKAP1, HSPA5, MAP1S, KAT2B, MARCHF1, SC5D, ALX1, SNCAIP, DIAPH1, MYC, ELP4, PSMB2, HEG1, RFC1, HNRNPH1, TMPO, LUZP2, BNC2, GTF2IRD1, ABL1, FGFR2, GALNT17, FAM13B, BAD, KIF26B, OLIG3, BRCA1, RAI2, TGFBRAP1, ANP32A, RAP1B, CD44, RPL8, CLCN4, GPX1, KLF7, CRH, NEK11, C4orf33, SF3B3, CTNNA3, PSMA6, ACLY, PCTP, MEST, ZSCAN21, EIF2AK3, PTTG1, ERRFI1, SLC7A6, GTF2A1, NECTIN1, COL24A1, BTG1, ADAM15, CADM1, ZNF397, CATSPER2, POU4F2, PPP1R8, DAGLB, ILK, CAMK2N2, RPL10A, MAPRE1, SLC35G2, ARHGAP39, CUL7, GRM1, PRADC1, IARS2, FOXP1, SLC35A5, PBX3, ZBTB24, IGF1, NAA38, NR2F2, SLC1A4, RGS2, DGCR6, ZRANB2, GPAT4, RAB5A, BHLHE22, PLPP4, RAB2A, NFE2L2, H1-2, MAPK1, SRRM4, PRR16, STON2, RPLP0, GRP, CER1, PPT1, DENND11, AHCYL2, CDH26, KLF6, PTN, RFXAP, SORCS1, ALG10, NCOR2, ZNF235, HOXD8, NRG1, ACKR1, ZC3H6, MAF, CABYR, SMARCA2, ENC1, TRMO, EAF1, KAT5, RRM1, RPL37, POLR2A, ATF4, TLE3, KIF2B, IDI1, TP53INP2, SRSF3, UGDH, TUBB, CNTNAP2, STK40, LEMD2, EMP3, CLK2, THAP1, ST8SIA1, RNF11, FILIP1L, BPGM, NUFIP2, H1-6, ATN1, AGAP1, RPS15A, CRTC3, RB1, PDCD2, SLC8A1, PARVG, RPL12, FTMT, NUAK1, ATXN2, GNG4, MAML2, EFNA5, TUSC3, EIF4G2, MAP1LC3B, ANGPTL6, CDKN1A, MAPK11, DNAJA1, NAA10, PPP1R18, MYO3A, MOB1B, MIF, BIRC2, PRKCA, REST, SOX11, ZNF217, ARHGAP24, CADPS, RHEB, HAS2, LDB2, IRX3, PPIL4, TSPAN2, ATP6V0A1, SOX4, VAV1, POM121L12, WDR1, CDKN3, ARPC5L, TFDP2, AGBL1, NR3C1, RGP1, TOX3, LSAMP, ATXN10, IDH2, LURAP1L, ARFRP1, CAAP1, TXNIP, FSIP1, CAPRIN2, KIF26A, MTFR2, PLD3, MAPK10, APP, CYRIA, FOXN2, SMARCA4, KBTBD2, CARD11, TSC1, FRG1, NHLH2, CRBN, SOAT1, PCDH9, EIF1B, SOCS6, RTKN, BAIAP2, UBE3A, PUF60, RIC8B, RRN3, CCDC15, RAN, RBFOX1, H2AX, ZNF266, RPS26, MAFB, TMEM117, FTH1, SP1, KDM4C, ESF1, SATB1, PSMD7, NDUFA2, TENT4B, FASN, RABGEF1, CUL3, CLDN17, ASCC1, TPR, GAP43, NSUN3, DUSP19, FTL, GALC, SLC35D4, PHF6, MDM2, SUPT6H, MARCKS, SOX18, DMRTA1, SCG2, DDAH1, DRG1, CDKN1B, ZNF22, RPS6KA4, SNTB1, STXBP6, CLEC11A, AKAP6, SLC26A5, SLC28A3, CNTN6, CREM, GAD1, B4GALNT1, ATOH7, DNM3, GRXCR1, ZUP1, XYLT1, IRS2, DDX3Y, FZD1, ATF1, KPNA1, RHOB, NUPR1, ST7, VHL, POU4F1, PARP16, NID1, NEMP2, SPRY2, SIRAL1, CDK5, PSMB4, LMO1, FMOD, TMEM132A, GNAI3, NR4A2, FBXO21, ZBTB9, NUDT2, SLC25A46, CHSY3, JAZF1, UBL7, SPTLC3, MAP1B, TEX9, PIP5K1C, NRP2, WARS1, TRH, PAPPA, WASHC4, XKR6, RIMKLA, CSNK1G3, TAF13, TFDP1, BZW1, TOX2, EDIL3, RND3, KPNA2, IRF4, GPNMB, CDH11, SLC24A5, ARHGAP15, ZFPM2, MAP2K2, MTIF2, EPHA2, NECAP2, RPRM, PRCP, RUNX2, SNRPN, NDN, FAM53C, ANXA7, PAXIP1, THAP7, PCDH20, TFEC, GNAZ, TAF12, GLUL, ACVR2A, ZNF423, TANK, RPS10-NUDT3, NFKBIZ, RGS1, DBNL, LHX2, S100A1, ULK1, GPHN, F2R, UCN2, YY1, P4HA1, SPTAN1, RNF144B, CNTN5, ZBTB18, EIF4A1, JPH2, IRS4, CARMIL1, ARMCX5, DDX18, CASP14, RRP1B, CASTOR2, TNPO1, SELENON, TUBB2B, LDLRAD4, IFNGR1, KCNJ6, POMP, SSBP3, GINS2, MYLIP, CPEB2, NDUFB2, PPARGC1A, LYZL1, CYB5R3, UBTF, EEF2, MTNR1B, RPRD2, DCTD, ELAVL2, GTPBP10, DCC, IER5L, LARS2, MC4R, TNRC6B, RASSF5, SNX8, FASTKD4, FYN, KCNK2, RTN1, ABLIM3, ERCC3, ZNRF2, ADPGK, PCMTD1, TXN2, BMI1, DDIT3, PLA2G5, ISL1, METTL21A, C12orf57, DR1, BOD1L1, ARHGAP18, ABCB7, BRD4, RPS29, GLG1, MBD2, DYNLL2, ADRA1D, HNRNPDL, GNRH1, ARPC1A, RAB11FIP2, TSPAN13, PCNX1, CNOT6L, PSMD5, KIF2C, BTAF1, FOS, POLR2D, USP32, TMEM38B, IER2, RRP15, PIK3R1, GLP1R, PRDM2, TASOR, COTL1, SPAG17, MYCN, PIGX, TLL2, TIMELESS, TMEM132D, SLC38A2, APC, TOB1, KDM5B, RBM5, FMR1, KIAA1217, SEMA6D, MAT2A, TLR5, UQCR11, FLRT1, WWC1, YTHDC1, RNF19A, GOLPH3, SLX4, H1-1, VARS2, TBXT, LDB1, RBM4B, TRIM32, FADD, MLLT11, INHBA, ANTXR2, COL8A1, FGF20, ELF4, GNAO1, FNIP2, APPBP2, TNRC6C, DPP10, ANGPT2, L1TD1, KLHL27, CNNM3, TXNL1, SUZ12, ORC3, E2F1, TOP1, SVIL, HDAC2, FKBP3, HOXA10, COX7C, DIPK2A, PPRC1, MZT1, DPH6, TGFA, USH2A, ZNF655, ELAC2, DCLK2, ZBED1, TAF4, LRIG3, HRAS, SESN1, OTOR, PGRMC1, RHOJ, KMT5C, PTGS2, EXOSC8, ERCC6, WDR62, FGFR1, MAP3K1, ADCYAP1, BRINP3, SIRT6, PPM1L, FLVCR1, KCNK10, ANXA1, GIPC1, MYOD1, GRAP, TTC14, BRD2, PSMC2, KDR, BTBD10, EPC1, MAPK7, HINT1, RPL13A, PPM1G, KSR2, ACTG1, ANKFY1, CXXC4, MRPL41, HDAC4, ABCA13, TENM4, SALL1, MACROH2A2, C5orf34, VAMP2, CLDN12, ECE2, PGR, DLG1, PRDM8, ZIC1, HIC2, SIK1, MANBA, NTN4, PARD3, FUBP1, NOP56, YWHAG, TTL, PLEKHB2, MAEA, UBAC1, MEX3B, CTR9, EGF, CCNE1, STMN1, CUL5, GARRE1, ELAVL4, PLN, SCHIP1, KCNJ15, CHD6, TCF4, TSC22D1, ZNF143, DPY19L3, MSRB3, GADD45G, PTCH1, LPP, TRA2B, MAT2B, EZH2, PTEN, KDM5A, LYPD1, KCTD11, GRB10, ZNF292, SLC30A6, JPT1, MAST4, TVP23A, PAXX, CREB1, NXPH1, UBE2G2, PIGT, OSGIN1, DNAH8, PITPNM3, COL11A1, NDUFB6, CHCHD7, KAT2A, GSK3B, ZDHHC6, PARK7, RAVER1, ISL2, STAT5B, GRIK2, HNRNPAB, LCA5, LINGO1, RELN, RAF1, CADM3, RET, SETD4, SMAD5, ERP29, INSIG2, PRRC1, SCYL1, BEND3, PCDH18, SLC35D1, TM9SF3, PSEN1, RND2, DHX9, NRDC, GABPB1, ANAPC5, CIBAR2, LRRTM4, BAG3, NRIP1, GMCL1, CAPN7, PHAF1, ERBB4, ARAP2, POU5F1, WT1, ZNF521, CTNNB1, SST, SKIL, PROS1, ATP1B2, DGAT2, KLHDC10, ANKRD37, PLCB4, CCNG2, ARL5B, PIM3, COBL, TTC27, SREBF2, F2, POMT1, RAP1GAP, PARP8, CCDC167, TSG101, HNRNPA2B1, NHS, TMEM163, FAT1, ARHGAP12, RAD9A, TIMM21, LGALS3, NFASC, TTN, SEL1L, VRK2, CCN1, MAP9, PDE3B, SLIT2, LNX2, SLC29A1, EFNB2, ATP7A, ZNFX1, CACYBP, DGCR2, RSRP1, KHSRP, SERPINI1, MGMT, TP73, HNF4A, PIK3C2A, OGT, ZC3H13, MVB12B, PNRC1, DNAJC3, NPPA, DDX3X, JUND, ITGB1, CHST2, NGFR, WDR37, PRPF3, DNAJA3, PRKAG3, LRRC4C, CPS1, MEF2C, PRPF40A, KCNIP1, CLN8, SOX6, ZNF407, ACTN4, HPS3, R3HDM4, SUSD1, POLR3B, S100P, FNDC3A, FOXN4, PRLHR, CCR9, ETV3, FIBP, AFP, AFAP1, CITED2, ATP5IF1, ESRRG, GALNT14, MIX23, AASDH, PLA2G4A, SGF29, FRK, GPR68, CNBP, TATDN1, C1orf74, UBQLN1, AMD1, KCTD8, VEGFC, NAA11, RBM24, IMMP2L, SORCS3, SFT2D3, YKT6, IGFBP2, NFX1, RPL15, EGFR, ASTN2, SLC8A3, B4GALT6, UQCRB, ATP5F1B, POMC, CACNA2D2, PCIF1, RPS9, ADAMTS5, SLC25A4, TRIM39, CLTC, IAPP, TCIM, TLX3, FAM222B, PDIK1L, CIRBP, TMX1, BCL11B, POLB, RGS3, RPL3, PTPN2, KMT5B, CSMD1, TEX36, KCNIP4, OPTC, TNFAIP3, HES6, EIF4G3, SERINC2, S1PR1, TMSB4X, SDK1, VAMP3, PPP1R3A, ACTB, NRF1, JAK3, EIF2B1, PBLD, CD109, SENP5, TIPARP, CCT4, CDH9, VPS37C, DSCAM, GGA2, LOC728392, PPP1R12A, RNF34, NUP160, HNRNPLL, REXO4, VASH1, CCNA2, SIRT4, APC2, GABRG2, TRAK1, PPP2R1B, EAPP, TEKT3, TDRD3, SLC30A9, FAF1, TRAPPC5, TNF, TRIM35, ATPSCKMT, CDH18, HOXA9, TRHDE, PRR30, KLF4, RPL9, CPNE1, AMOT, CAP1, ASAP1, FGF14, RNF13, SLC1A3, FOXO3, CALR, ETV1, PIH1D1, CPSF6, LSM2, ASF1A, ZNF219, SUDS3, IGF2, USPL1, TAC1, TRPM7, MRPL12, CUX1, SRSF6, PFKL, PPP3CA, TENM3, RPL21, NCOA3, PSAT1, UBA7, GPRC5B, NEDD4, TNRC18, FUS, HOMER1, PTPA, DPP6, HOXA5, CNTNAP5, SOD1, COL18A1, FNBP1, LMNA, IL3, CAMK2D, APCDD1, ZBTB42, MAPK13, CNTN4, MTRF1L, TBC1D8B, MOS, UBE3D, TGFBR3, CNTN2, PAK4, ZC3H4, ADGRB3, RBM33, HSPA8, NABP1, HERPUD1, SELENOF, IL12B, HES5, MAGI1, SRSF4, MCL1, LGR4, F7, SLC24A2, NOX3, INSIG1, SMG5, WNT1, TP53, MEF2A, GALNT5, ATP1A3, ARIH2, NFYA, CHN2, SRSF7, PPP1R1B, SPATA6, ARL4D, IRX4, SSR1, FRMD4A, PRUNE1, E2F4, ZHX1, CHD7, DNAJB5, ULK2, SMAD3, DRD1, ELAVL3, MBNL1, BABAM2, LHFPL3, MEGF9, ULK4, LYRM2, MSTO1, TGFB1, SAMD10, TFCP2, SUCLG2, CALCR, DNMT3L, EBF1, OSBPL6, EP300, CCDC88A, UBA52, NANP, SNN, ASH2L, SOS1, STAT5A, ARL8B, DGKB, AJAP1, FSCN1, PIK3C3, MYBBP1A, NR5A2, TTC17, AEBP2, NANOG, JUN, MTOR, CAPZA1, CASC3, GAK, SLC7A1, C6orf62, EPHB1, HNRNPM, UST, UBE2V1, COG7, RUNX1T1, UBC, HMCN1, PPIP5K2, HSP90AA1, TIAM1, ZFAND2A, USP36, RBL2, BCL2, CERS6, RPL7A, SRP19, PIGG, ENO1, LYL1, SLC18A3, DCN, BTG2, RPS27, CYC1, PDE10A, D2HGDH, ORC5, ITPR2, NFAT5, EIF4A2, IRF2BPL, EXTL2, GRPR, DNAJC30, RWDD3, INTS11, PDX1, PCDH15, LCLAT1, NFYB, TRIM62, CD38, NTF4, ATOH1, WWOX, EPHA5, MAPT, NELFCD, TMEM109, RDM1, MOAP1, CFAP68, ADAM19, LACTB, ASPNAT, ATP5MK, TMEM107, SLC20A1, ERAL1, JAM3, TANGO2, PCP4, SLC41A2, EYA2, ELP3, DEXI, ETAA1, BRD1, DDIT4, MAPKAP1, DUSP1, SPG11, OPCML, NAV2, ARRDC3, CSRNP2, CHL1, ADRA1B, PLCL2, TUBB4A, ZNF426, THBS4, DACH1, TMCO1, MAP3K3, CDK13, FGF2, WASF3, CLCN5, SEPTIN10, GPRASP3, MACO1, BCL10, PAFAH1B2, RPS18, NPDC1, FSTL3, SON, FZD3, REV1, ARL4A, NGF, CRTC1, LCP2, CEACAM1, NSA2, RACK1, HSPG2, TSC2, AGTR2, ADAMTSL1, FAM13C, RFK, NDEL1, PTCD2, EIF3H, RCAN3, ELK4, AGT, TAF5, CEP164
Column: tp201478x6.xls-IPA_-_All-2000-2013_Ingenuity_Systems_Inc_All_rights_reserved
Caption: Click here for additional data file

Genes (1080): PRLHR, TP73, FRMD4A, P2RY11, HTT, SGCZ, ADAM21, OTX1, EWSR1, LDB2, SUSD1, WWOX, KDR, PML, NPAS3, FGFR2, TMEM132D, MGAT4A, AHCYL2, DCTD, GLI3, MARK2, WNT1, CLDN12, COG7, RGS2, ENC1, TMTC2, DCT, RHOJ, FGF20, SLC18A3, FZD3, PRR16, PSAT1, ZNF407, RAB3C, ADAMTS5, MAF, KAT2B, JUND, SNRPN, DBH, RAB11FIP2, BRD1, ITPR2, SLC4A2, TLE3, OPRL1, NUDT2, CTNNA3, ZNF608, ABTB3, TANK, SIRT4, CDH12, EPHB1, FNDC3A, YWHAG, THAP1, MECOM, GPHN, GRXCR1, COBL, CDX2, LEMD2, INPP5E, NOP14, FLRT1, E2F2, JPH2, MDM2, LCA5, PTPN1, PCDH15, BRD2, TRIM42, NGF, PLA2G4A, ING1, ATPSCKMT, IARS1, ZNF423, WDR5, IP6K1, ABI3BP, TXK, DNAJC22, ESRRG, GLI1, ZNF217, EPHB4, SLC19A2, CDK5R1, RFK, KLHL29, PPP1R3A, TGFB3, ASF1B, CD44, LINGO1, PAGR1, TAC1, MAST4, SORCS3, CCNB1, TOP1, CDH9, TOP2B, SHH, HOXD8, PTCD2, HSBP1, IRF4, CARMIL1, TLL2, FOXN2, RUNX2, CRTC2, BRD4, MAPKAP1, PTPA, SOX18, REV1, CACNA1B, MED21, CPT1C, GCC1, KCNJ11, LMO1, FOXM1, KLHL17, GNAO1, HTATIP2, HSP90AA1, ELAVL2, E2F1, NR0B2, SLC39A4, EEF2KMT, TMEM117, IAPP, APP, FAM53C, SNCAIP, CARD11, RPS29, HERC2, MACROH2A2, CWC22, CHL1, KPNA2, PDE4D, TGFB2, CUX1, GALC, FZD1, TSPAN8, ZNF219, PPP3CA, TRH, CHN2, PCDH20, UBE3A, NXPH1, RAI2, ISL2, KIF2C, PTPRG, NTN4, SEPTIN10, DRD2, TFDP1, SCN5A, SST, PTEN, KLF1, NUAK1, CDH18, ZEB2, BOD1L1, GSK3B, FGF12, SLF2, MEGF9, KCTD16, ATOH1, NHS, INHBA, ADGRE2, GPRIN3, MYCN, RABGAP1L, DEPTOR, DLGAP1, GABRG2, TEX14, SERPINA6, CHD7, SRSF9, VAV1, UBE2E3, DYNLT3, SHOX2, FFAR1, PLPP4, CCND1, ADCYAP1, BCL2, CEBPB, PPP1R1B, CACNA2D2, ZIC2, NEDD4L, PRTFDC1, PTGS2, DMRTA1, DEPDC1, FOXN4, SCG2, PSMD7, KCNJ6, SDC2, TGFBR1, VAMP3, GLUL, PPP2R1B, PRDM5, NANOG, TOX2, CSNK1E, LSAMP, GAL3ST2, SS18, PARD3, TBR1, GLG1, ADGRB1, ADAMTSL1, LSM10, TBX5, SUDS3, KCNJ15, ANKRD7, LY96, FAM43A, HDAC4, UCN3, NOVA1, GRM1, NFASC, THNSL1, MVB12B, RTN4, ADRA1D, SLC41A2, BRCA1, SLC38A2, SIRT1, BTBD3, COL24A1, VGF, ARHGAP15, PRRX1, CAMK2N2, NEK11, HOXB4, ULK4, PBX3, API5, FYN, TENM4, GPATCH2L, CFAP45, SCLT1, ZNRF1, KLB, NFIA, TCF7L2, CDH11, POU4F1, ACAD9, FFAR2, STAT5B, RPS6KA3, FLRT2, DNAJC16, DUSP19, SEMA6D, SUCLG1, HNRNPA2B1, ZDHHC14, NR5A2, ADARB2, GRAP, RGS4, GRP, EIF3H, NPY4R, KCNIP1, EPB41, GARRE1, REST, NEFM, MITF, GABPB2, OPCML, PTGR3, ZRANB1, ELAVL1, PAK4, OTX2, TLR5, NCAM2, OLIG3, PTN, SHARPIN, STXBP6, GNPDA1, CHORDC1, HS6ST3, EBF1, ISL1, TUSC3, NKX2-5, GRB10, TRIM62, GNAZ, RTKN, LYL1, IDO1, RPS6KB1, FOXL2, IL1A, NHLH2, PROS1, PRR30, WWC1, NNMT, CA8, CSNK1G3, THRAP3, GTF2A1, DDX18, NAV2, MBNL1, PURB, SKAP2, SLC26A5, TLR4, LMNA, FANCC, NPSR1, PIK3C3, CNTN2, WDR37, CRH, PREX1, ELAC2, SSR1, OSBPL6, SOX6, FAT1, NIPAL1, GRIK2, CREBBP, SRRM1, XKR6, TCF3, VASH1, CLCN4, PPP1CA, GAP43, HNF4A, ATXN10, SMARCA2, MAP3K20, NELL1, PAFAH1B2, SETDB1, TMEM163, ZBTB42, SPTLC3, ARHGEF17, NPS, KCNIP4, GPR21, TRIM32, OXT, BAIAP2, PPIG, PPP1R13B, GIPC1, AK2, CEP164, IGFBP2, LGALS3, ADRA1A, MREG, FILIP1L, PLXND1, SLC1A2, RCAN3, LRRN1, ZNF536, FOXA1, AFAP1, AKAP9, CD109, ERO1B, SLIT2, ATF7, CRBN, KDM4C, PARP8, SKP1, KIFAP3, TSPAN2, PPY, L1TD1, AP3B1, STAT5A, SHC1, PCNX1, PPP2R5C, CDH26, NDST4, LIPI, OGT, SPA17, ATXN1, CNTN6, SIX1, CCDC167, ZNF521, GABRA2, TBC1D8B, HS3ST3B1, MAPK10, NTM, MAP3K1, DIPK2A, PCP4, SPAG6, PNLIP, SCN7A, MARCHF1, ACAD10, VEGFC, IL12B, DISP3, AFF3, CNTN4, PDK4, TOX3, RPA1, MAP3K3, TEAD2, CLCN5, PKIA, PPP1R3G, LEPR, NCOA1, SCGN, PCSK4, FMOD, GPR183, ADM2, DOK5, DNM3, FRK, PCDH9, CADM1, OPHN1, SEC16B, ZCCHC12, ZNF507, ARHGDIG, AKR1E2, DRD1, EPHA5, UST, FRG1, PDE10A, NCOR2, BEND3, DTNBP1, GPRC5A, SOBP, SLC35G2, HS3ST2, NTNG1, CCN5, UBD, ERGIC2, DSCAM, MAP2K4, RAG1, SUB1, HS3ST4, TAF4, HECTD4, DPYSL5, ELOVL6, SP1, CA5A, MAGI1, RBX1, RHO, RASGRF1, ANKS1A, CDK6, ATP2B2, CLDN17, CCDC3, PLA2G2A, FGF2, UBE2V1, EPM2A, RAB5B, ARAP2, CXCL14, HEMK2, KIF26A, LUZP2, MYB, RELN, ANTXR2, RAPGEF2, GALNT7, KIT, SMAD5, FAM222B, ELP4, LHX2, ACTN4, LYPLAL1, LRIG3, ANXA1, PRKAA2, GALP, SPIB, DDB1, TM6SF1, BMP6, JAM3, CIBAR2, AGAP1, NDN, UBAC1, ARHGAP18, ADGRF4, CD180, AEBP2, POF1B, PTTG1, AJAP1, CLNK, SCHIP1, FSIP1, RGN, HNRNPA1L2, BAG3, CCNA1, SETBP1, KCNN3, CCNE1, LYPD1, COX7C, LILRB1, SMAD3, APCDD1, CBL, EGLN3, CA2, RAG2, CPNE5, CER1, NUP160, ITGB3, TBXT, MED7, LCP2, CXCL13, AGBL1, TMPO, PCTP, CUL3, BRINP3, RBL1, FOS, DNAJA3, CARTPT, RNF13, FSTL3, CPE, PTCH1, CHSY3, TSHZ2, EYA2, GNG4, SORCS1, HS3ST3A1, HS3ST5, DPYSL4, SAMD4A, TAMALIN, SCYL1, AKAP6, HADH, CUL1, TENM2, ENO1, MC1R, KCNK12, TGFBR3, KLF4, NELFCD, PCDH18, RIMKLA, CTSO, AVPR1B, EXTL2, KIF26B, LMO4, NAA11, MYOCD, RAB27B, EMP1, TNF, PPP4C, SMARCE1, VPS26B, POM121L12, SLC8A3, ASAP1, TPD52, LCLAT1, CDKN1B, RND2, TFDP2, CAMK2D, UBE3D, NTF4, IRF6, BDNF, B3GALT1, AUTS2, CHRD, NAP1L5, PCK2, CDKN3, DMXL1, GNPDA2, SMARCA4, PARP16, SP3, SSTR2, ARHGAP12, SPAG17, ADPGK, CA12, CLVS1, ELAVL4, NPY1R, CTNNB1, BNC2, BCL11B, H1-2, MZT1, PLA2G5, ADGRB3, USP42, CSMD1, SATB1, NKX2-3, EMX1, CRTC3, DPH6, ARHGAP24, PTGER4, CASZ1, IMMP2L, GAL, EOMES, MAT2B, MAP9, MANBA, RPS24, PPARGC1A, E2F5, MAPK11, KCNK10, SUMO1, ALG10, NAPA, MAML3, ABCA13, IRS4, ZRANB2, MYL2, TBC1D5, CLN8, COL8A1, GPHRB, GPR34, LMO2, DNAJB5, YWHAZ, MTFR2, BCL10, TOX, EDIL3, ERBB2, ZNRF2, OTOR, DGKB, CHST15, CRHR1, AMOT, RIT1, NCK1, KAT5, ADRA1B, NCKAP1, HS3ST6, RPS13, UBE2C, THBS4, LACTB, SELENON, RIC8B, PARVG, OTOL1, MGMT, SMO, LRMDA, PROK2, NR4A2, SOX11, SPATA6, PAX7, LURAP1L, STON2, LARS2, SESN1, UCN2, NDP, CSNK1G2, ZBTB9, CNTNAP2, SNX8, DDAH1, SEL1L3, DCLK2, APLNR, CLEC11A, ID1, ALOX15, RWDD3, P3H2, GRID2, DERL1, TEKT3, RAB2A, MARCKS, TNFAIP3, ARHGDIA, SOCS6, NRIP1, CFAP97, ASTN2, SOX17, SRF, SSBP3, GATA3, FANCF, NFKBIZ, DENND11, ACVR2A, ANGPT2, SIPA1L3, RAB27A, PROX1, LPP, GPR155, SLC24A2, BAD, LDLRAD4, TMEM38B, PHF2, SKIL, INSRR, RAMP3, RBFOX1, RGS1, SALL1, NCOA3, ERG, TENM3, CASK, TAX1BP3, NR2C1, ANGPTL6, MAPK13, TIAM1, NID1, FNIP2, CADPS, SETD7, RPRM, EIF2B5, ARL4A, PDX1, SLC4A8, ABCC5, TEAD1, TNS2, BUB3, RRP15, DCC, MAST2, GAD1, SVIL, ATP7A, STOX2, PGR, DGKH, NECTIN1, E2F3, ELFN1, LDB1, THRA, DPP6, DPP10, MYO3A, GTF2IRD1, RBMS3, TRHDE, TXN2, IRX4, BPGM, GPRC5B, PITX2, AKAP5, MOS, OPALIN, GALNT5, FGFR4, GPR107, CXCL8, CDK2, RB1, WNT7A, DDX3Y, DOCK1, CIRBP, RPF2, ASCL1, TRIM63, GALNT17, PPP2R2B, NEUROD6, HIVEP2, COL11A1, LMBRD1, UBC, CYP17A1, BTG1, GLS, LYZL1, ACADSB, SIK1, MRTO4, CNTN5, MBD1, NRP2, AGTR2, ARMC1, FGFR1, ETAA1, RNF144B, B3GALT5, OSBPL11, SH3RF3, ATXN7, LRP1B, PAPPA, CYRIA, ADGRE3, KCNK2, C1GALT1C1, CHST5, AXIN1, CHST2, LGR4, SATB2, ACTG1, S1PR1, SOAT1, PLEKHB2, SEL1L, GIP, GLP1R, ROBO1, POU4F2, RRM1, MTNR1B, FAS, KIF2B, NEURL1, PTPRM, TTBK2, CHRM3, KIAA1217, USH2A, NTF3, NOX3, ASF1A, CD53, TAFA2, SDK1, ALX1, CNR1, ADAM15, PLCB4, IBTK, ERBB4, ADGRL2, HMCN1, PRDM8, RBM24, FOXP1, RTN1, MTRF1L, FFAR3, CCDC68, MFAP3, CNTNAP5, MAPK12, TUBA1A, HDAC2, SUZ12, TEAD3, SEMA6A, SLC28A3, BMI1, RASGRP2, ABLIM3, GALNT14, COL5A3, PLD3, CXXC4, ACVR1, RSL24D1, SLC25A1, TTN, PIK3R1, MTA1, OTUD7A, DACH1, PRPF40A, ACKR3, TMEM107, PSME4, HCRTR2, TMEFF1, BMP4, YPEL2, RDH11, DIAPH1, ADAMTS18, SPTBN1, JAZF1, EFNA5, CHST13, FOXH1, ANKRD55, FAM86B2, NEDD1, POMC, DGCR6, HOXC6, TRAK1, INSL5, PRDM2, RGS3, GALNT1, SH2B2, ERMN, ATF7IP, WASF3, PRRC1, NPAS1, ETV1, ARL4D, RFX7, LPAR5, GLTP, SLC35D4, SENP1, METAP2, NEDD4, ATP5PF, SUCLG2, HEG1, MEIS2, SMARCD3, KAT2A, LMO3, CACYBP, CASP14, LRRC4C, TEX9, CHST1, DNAJC28, PLCL2, CNP, GPRASP3, SLC7A1, VGLL1, NAA15, RNF7, GNRH1, SNTB1, SH3RF1, UBB, EPHA3, ADGRG2, SMAD2, IRX3, TLE4, SPECC1, FOXG1, PARK7, SLC1A3, RUNX1T1, KCTD8, TEX36, MRM3, CNTF, LHFPL3, TBX19, LRRTM4, XYLT1, VRK2, SLC24A5, LMX1A, SASH1, CAV1, HAS2, ASIC1, NR3C1, MEF2C, IFNGR1, RPS6KA4, CTXN1, MAML2, NUPR1, GINS2, VSTM2L, NOC3L, TRPC7, GPNMB, PKD1, ATL2, TCIM, TLX3, DYNLL1, FGF14, ANXA7, CPS1, ROBO2, MYOF, BARHL2, CHD6, ZNF488, SLC4A3, MYCBP, ZFPM2
Column: tp201478x6.xls-IPA_-_Non-promoter-2000-2013_Ingenuity_Systems_Inc_All_rights_reserved
Caption: Click here for additional data file

Paper: PMC4199417
